Gene lists read by software from the paper's tables and supplementary files (Rummagene). Names were converted to human gene symbols, whatever the organism studied; row order is not kept.

Genes (12): ADARB2, ARAF, BCL11B, CACNA1H, CRTC1, GREM1, KLHL35, MUC17, MYT1, NFATC1, USP29, VSIG1
Column: 41531_2024_Article_704.nxml-Table_1-Gene_s

Genes (22): ACTC1, ADARB2, ARAF, ASRGL1, BCL11B, CACNA1H, CFAP206, CRTC1, DENND2B, ERBB4, GRAMD2B, GREM1, KLHL35, LRCOL1, MUC17, MYT1, NFATC1, SHBG, SLITRK5, SPO11, USP29, VSIG1
Column: 41531_2024_704_MOESM1_ESM.pdf-0-Unnamed_2

Genes (13): ABHD8, ACE2, DLGAP1, DPEP1, KCNG1, MPDU1, MYBPC1, NTSR1, NUP88, SLC1A7, SLC25A18, SNTG1, ZACN
Column: 41531_2024_704_MOESM1_ESM.pdf-1-Gene_s

Genes (24): ABHD8, ACTC1, ADARB2, BCL11B, CACNA1H, CCHCR1, CRTC1, DPEP1, ERBB4, GRAMD2B, GREM1, KCNG1, KLHL35, LRCOL1, MPDU1, MYBPC1, NFATC1, NTSR1, SHBG, SLC1A7, SLITRK5, SPO11, USP29, ZACN
Column: 41531_2024_704_MOESM1_ESM.pdf-3-Unnamed_1

Genes (11): ACE2, ARAF, ASRGL1, DENND2B, DLGAP1, MUC17, MYT1, NUP88, SLC25A18, SNTG1, VSIG1
Column: 41531_2024_704_MOESM1_ESM.pdf-4-Gene_s

Genes (11): ABHD8, ASRGL1, CRTC1, DPEP1, ERBB4, GREM1, MYT1, NAV2, NUP88, SLC1A7, SNTG1
Column: 41531_2024_704_MOESM1_ESM.pdf-9-CMR_gene_s

Genes (10): ANKLE1, CACNA1H, GRAMD2B, GREM1, NUP88, P2RX2, PCMTD2, RARS2, RPS3, SLC1A7
Column: 41531_2024_704_MOESM1_ESM.pdf-9-Nearest_Gene_to_SNP

Genes (8): ACTC1, ADARB2, BBOX1, DENND2B, LRCOL1, MUC17, MYBPC1, SLITRK5
Column: 41531_2024_704_MOESM1_ESM.pdf-10-CMR_gene_s

Genes (8): ANKLE1, CACNA1H, CECR2, GRAMD2B, GREM1, P2RX2, RARS2, RPS3
Column: 41531_2024_704_MOESM1_ESM.pdf-10-Nearest_Gene_to_SNP

Genes (25): ABHD8, ACTC1, ADARB2, ARAF, ASRGL1, CRTC1, DDA1, DENND2B, DLGAP1, DPEP1, ERBB4, GRAMD2B, GREM1, KLHL35, MYBPC1, MYT1, NFATC1, NUP88, SLC1A7, SLC25A18, SLC35A1, SLITRK5, SNTG1, TSBP1, USP29
Column: 41531_2024_704_MOESM2_ESM.xlsx-Supplementary_Table_8-Unnamed_1

Paper: PMC11076573
